Paper: PMC2792712
Source: Rummagene, which extracts columns of genes from supplementary tables. Genes are given as human symbols even where the study used another organism, and not in the table's order.

Column: pgen.1000798.s005.xls-S1a_SE_TC-GeneSymbol
Caption: only 4 SNPs in genes with a functional annotation of interest (Table 1 and **Table S1A, S1B, S1C, S1D**)  GWAS results for all top candidate SNPs (0.05%) in the Swedish (SE) discovery cohort, the Scottish (SC), and all non-Swedish (NS) replication cohorts.(0.41 MB XLS)  Click here for additional data file
Genes (57): ADAP1, ADCK1, AIFM2, APP, ASTN1, ATP6V0D2, BTAF1, BYSL, CAPN13, CCND3, CDH23, CFHR4, CNTNAP2, COL22A1, COLEC12, CPEB3, CTNNA2, CUX1, DISC1, ENG, FABP6, FNDC3B, GALNT14, GALNT16, GATAD2A, GC, GMIP, HPR, KDM4C, MAU2, MOCOS, NCAN, NEDD4L, NRG3, PBX4, PEX26, PHC3, PRKCI, RGS22, RIN3, RNF103, RNF220, RRBP1, RSPH6A, SH2D3C, SH3GL3, SLC2A12, SLC2A2, SLC39A12, SPOCK3, SUGP1, SYNPO2, TARS3, TBC1D2, TXNL4B, ZNF101, ZNF536

Column: pgen.1000798.s005.xls-S1b_SE_LDL-C-GeneSymbol
Genes (46): ADAP1, BTAF1, BYSL, CAPN13, CCND3, CFHR4, CNTNAP2, CPEB3, CSMD3, CSTF1, CTNNA2, CUX1, DPP6, GALNT14, GATAD2A, GLRX3, HDAC2, JAK1, KDM4C, LRP1B, MBOAT1, MCTP1, MRTFA, MYO3A, NCAN, NEDD4L, NRG3, PBX4, PEX26, PHC3, PRKCI, PRKN, RNF220, ROR2, RSPH6A, SH3GL3, SH3PXD2A, SH3YL1, SIRAL1, SLC2A2, SNAP91, TARS3, TBC1D2, TGFBR2, ZNF101, ZNF536

Column: pgen.1000798.s005.xls-S1c_SE_HDL-C-GeneSymbol
Genes (52): ADAMTS2, APLP2, ARHGAP18, BTBD16, C20orf173, CACNA2D3, CAMK1D, CCDC81, CELSR1, CETP, CWC27, DGKH, DOK6, ELMO1, ENDOD1, EP300, EXOC2, FMN1, GALNT18, GTF2I, HAAO, ITGA11, ITSN1, KIAA1217, LCORL, LOXHD1, MACROD2, MAGI2, MAP4K4, MBNL2, MCC, MLPH, MTA3, NDUFS4, NECAB1, OPCML, PKD1L1, PLD1, PRR5, PSD3, RIMS2, SCHIP1, SLC28A3, SLCO3A1, SYK, TEK, TLL1, VPS54, WWOX, ZMIZ1, ZNF239, ZNF423

Column: pgen.1000798.s005.xls-S1d_SE_TG-GeneSymbol
Genes (47): ABCB1, ABTB2, ADAP2, ADCY8, ARHGAP20, ARHGAP24, ASGR2, ASIC2, ASTN1, ASXL2, BBS9, BCL2, CSNK1D, DDX10, DEUP1, DMRT2, ERBB4, FRMD4A, GNAI3, GNG5, GRIA2, IGF2BP3, KANK1, KCNN3, KCNQ3, LYST, MAMDC2, MCTP2, MON2, MTMR2, MYO18A, NRXN3, NSRP1, NTN1, NUBPL, RCL1, SEMA3D, SLAIN2, SLC4A4, SMARCA2, TEKT3, TPD52L2, TYW1, ZFP90, ZMAT4, ZNF17, ZNF548
